Paper: PMC10276072
Source: Rummagene, which extracts columns of genes from supplementary tables. Genes are given as human symbols even where the study used another organism, and not in the table's order.

Column: 10689_2023_Article_328.pdf-1-Gene_analyzed
Genes (9): ATM, BRCA1, BRCA2, CHEK2, MLH1, MSH2, MSH6, PALB2, PMS2
